Paper: PMC10818254
Source: Rummagene, which extracts columns of genes from supplementary tables. Genes are given as human symbols even where the study used another organism, and not in the table's order.

Column: mmc1.pdf-1-Gene; mmc3.pdf-7-Gene
Genes (5): CFAP99 EXTL1 DACT2 FOXA1 SLC2A6
